Gene lists read by software from the paper's tables and supplementary files (Rummagene). Names were converted to human gene symbols, whatever the organism studied; row order is not kept.

Genes (21): ATM, CCND1, CCNE1, CDK6, CDKN2A, EGFR, FBXW7, FGFR1, KRAS, MCL1, MDM2, MYC, MYCL, NFE2L2, NOTCH1, PIK3CA, PIK3R1, PTEN, SOX2, TERT, TP53
Column: nihms-1641219.nxml--Somatic_variant_s
Caption: also occur more frequently in these tumors (P < 0.05) (see Figure 3 and **Table 2**)  Comparison of prioritized genomic alterations in sinonasal papilloma-associated sinonasal carcinomas to other aerodigestive tract squamous cell carcinomasEGFRKRASTP53CDKN2ANFE2L2PIK3CAATMFBXW7NOTCH1PIK3R1HPV infectionLow-risk subtypesCopy number gain(s)TERTSOX2CCND1MYCFGFR1MYCLCCNE1CDK6MCL1MDM2Copy number loss(es)PTEN

Paper: PMC8126579
